Paper: PMC13638792
Source: Rummagene, which extracts columns of genes from supplementary tables. Genes are given as human symbols even where the study used another organism, and not in the table's order.

Column: mmc1.pdf-1-Marker
Genes (15): CD69 CD68 CD4 PTPRC IL7R HTATIP2 ENTPD1 CD19 NCAM1 CD86 ITGAM CD8A CD274 ITGAX TIGIT
